Paper: PMC9547286
Gene lists read by software from the paper's tables and supplementary files (Rummagene). Names were converted to human gene symbols, whatever the organism studied; row order is not kept.

Column: mmc1.docx-0-Gene_name
Caption: Multimedia component 1
Genes (286): ACAD11, ACAD9, ACADM, ACAT1, ACOT4, ACOT8, ACOT9, ACOX1, ACSL1, ADNP, AHNAK, AHNAK2, ALDH6A1, ALDOA, ANXA1, ANXA2, APEX1, ARID1B, ASCC3, ATP1A1, ATP2A2, ATP5F1A, ATP5PB, ATRX, BAIAP3, BCAT2, BRD2, C1QBP, CARS1, CAT, CAV1, CBX3, CCDC136, CCT6A, CHAMP1, CIC, CNBP, CRAT, CREBBP, CS, CSNK1A1, CTCF, CTTN, CYTH4, DBI, DBT, DCPS, DDX18, DDX24, DDX39B, DDX42, DDX46, DDX47, DECR2, DHCR7, DKC1, DLD, DNPEP, ECH1, ECHS1, ECI1, ECI2, EEF2, EIF3L, EIF4B, ENO1, EP300, EPHA5, EXOSC10, FAAH2, FASN, FAU, FH, FLNA, FSCN2, G6PD, GAPDH, GFM2, GLUD1, GMNN, GOT2, GPD2, GSTK1, GTF2I, H1-10, H2BC13, H2BC14, H2BC18, H2BC3, H3-4, H4C1, HADHA, HADHB, HAT1, HDAC2, HDGF, HDHD3, HMGA1, HMGCL, HMGN1, HMGN2, HNRNPA1, HNRNPD, HNRNPDL, HNRNPK, HNRNPL, HNRNPM, HNRNPU, HSD17B4, HSDL2, HSP90AB1, HSPA4, HSPA5, HSPA9, HSPD1, HSPE1, HYPK, IARS2, IDH1, IDH2, IFI16, IFIT3, ILF3, ING4, INTS3, INTS4, ISOC2, JADE2, JADE3, KAT5, KAT6A, KAT7, KDM5B, KDM6A, KIFC1, KMT2B, KMT2C, KMT2D, KRT1, KRT10, KRT17, KRT2, KRT7, KTN1, LACTB2, LARS1, LASP1, LDHA, LMNA, LMNB1, LRPPRC, MACROH2A1, MATR3, MBD2, MCCC1, MCM3, MCM4, MDH2, ME2, MEAF6, MED1, MED27, MED6, MPHOSPH6, MRPL39, MRPL47, MTHFD1L, MTHFD2, MYBBP1A, MYC, MYO1C, NAA30, NAA50, NACA, NAE1, NANS, NAT10, NCOA2, NDUFAB1, NOLC1, NONO, NOP2, NOP56, NOP58, NPAT, NPM1, NUDT12, NUDT21, NUP153, NUP85, OGDH, OXCT1, PAICS, PAPSS2, PARN, PAXIP1, PDCD11, PDHA1, PDHB, PDS5A, PEX2, PGK1, PHF5A, PKM, PNPT1, PPIA, PPM1G, PRCC, PRKDC, PSMA3, PSMC6, PSPC1, PTBP1, PTMA, PYGL, RAN, RANBP2, RBBP4, RBBP7, RBM14, RBM33, RCC2, RPA1, RPL24, RPL27, RPL4, RPN1, RPS3A, RPS4X, RPS7, RSF1, RUVBL2, S100A11, SCP2, SDHA, SENP3, SERBP1, SF1, SF3B1, SF3B3, SHMT2, SHTN1, SKP1, SLC25A4, SLC25A5, SLC25A6, SMARCA5, SMC3, SMCHD1, SNRNP200, SNU13, SOD2, SON, SPTBN1, SQOR, SUCLG2, SUGP2, SYNRG, TBL1XR1, TCOF1, TCP1, TECR, TGS1, THOC5, THRAP3, TKT, TOPAZ1, TP53BP1, TPR, TRIM33, TRMT1L, TUBB4B, UBE2V1, UCHL5, UGGT2, UHRF2, USP49, VDAC1, VDAC2, VDAC3, WBP11, XRCC1, XRCC5, YEATS4, ZMYM2, ZNF740
